Source: Rummagene, which extracts columns of genes from supplementary tables. Genes are given as human symbols even where the study used another organism, and not in the table's order.

Genes (694): RPP25L, ZSCAN23, EGR3, GAS2L3, USP17L8, ZNF397, TOM1L2, PARD6B, SKIL, CITED2, CSRNP1, IFNL1, PLPP3, FOXO3, CARD6, COMMD3, DGKI, HAPSTR1, PHLDA2, FAM53C, SMPD3, BAG3, ARC, TMC8, XPC, ZBTB43, SNX9, FLRT3, CORO1A, TAF9, GLYCTK, TRIM43B, FLCN, MOSPD1, MPZL3, KRTAP3-1, LIF, NUP210, CTSL, RDH10, MOSMO, TRPV3, HEXIM1, FAM161B, GPATCH2, SNAI1, KPNA7, H1-2, IL6R, QKI, MAP1LC3B, FST, TSC22D2, SULT1A3, RFPL4A, RFX1, DACT3, LPIN1, MYSM1, TNFAIP3, TMTC1, TMEM86A, THAP9, SMIM14, UBE2D1, KCNJ13, KIF17, SPSB1, JUN, ZKSCAN2, RPE65, GREM1, WNT9A, MAP1A, SMOX, RGS2, ABL2, UPP1, DNAJB4, PRSS22, OSER1, PGAM2, KLF6, HRH1, PAQR6, MAD2L1BP, ZNF83, N4BP2L1, FCMR, CYP3A5, SPRR1A, H2AC19, COQ10A, AKIRIN2, GEM, ANXA5, SEMA3C, TESK2, LUZP1, PRDM1, BCL10, PPARGC1A, RERG, CAV1, SELENOK, AVPI1, MMP10, ZC3H4, SDC2, NFATC2, CCR7, CTTNBP2NL, AEN, ADRA2B, LMO2, WIPF1, IP6K2, MTHFR, PTGS1, ASTL, PNOC, MYC, MFSD2A, NRSN1, CDKN1A, RBM48, SELPLG, FHL3, ZNF253, FN1, PIM2, ADCY10, SAMD5, NEDD9, CCDC186, GPAT3, APOC2, ZSCAN9, LOC105379417, PTGS2, CCDC13, SLC5A10, TP53INP2, EGR2, H2BC18, SYNE1, KRT27, ELL2, TIAM2, SPRY4, SFR1, MRC2, RESF1, SESN2, SRGN, TERF2IP, ZNF430, FRAT1, ERN1, DOCK8, MOAP1, CLK3, RNASE2, KLHL15, IER5, GIN1, KCNK6, ANKRD37, NPAS1, KCTD11, ERRFI1, ENTPD7, MCL1, GCLC, DYRK3, COL6A2, MLC1, RTBDN, UBALD2, DDIT4, B3GNT5, ETV3, FOSL2, FOSL1, PGF, DOCK2, ABCB11, GDF15, VDR, RGPD2, ZFYVE1, ZSWIM6, ARL4C, ZNF350, AZU1, BMAL1, USP17L7, LOC102723750, PTP4A1, ITGB7, H4C15, DLX2, MT2A, PRSS27, PLD4, PPM1D, VIPR1, DUSP14, KLHL24, DYNC1I1, H3C15, C2CD4A, GPR183, IFIT2, ITGAM, RNF223, EAF2, EPHB3, RNF103-CHMP3, HMOX1, PPP1R15A, SLU7, FOS, ITPRIP, NCKAP1L, PWWP3B, RND3, CHCHD7, ZNF197, KBTBD8, KDM6B, EIF1B, H3C6, KLF4, ZKSCAN1, PLK3, DCBLD2, CLU, GYPC, ZNF254, HAS3, EPHA2, KLF10, H2AC18, STOM, F2RL1, CLDN9, DNMBP, RNF19A, MYPN, CCR1, SRL, CPLANE2, A2M, KCTD5, TTC9B, SLC3A2, NR5A2, ZNF808, AADAC, FBXO32, TEX14, GPR50, ATF3, TRIB1, BHLHE40, TCEANC, CES1, SLC25A45, FAM241A, TRIM66, SOCS1, BTG2, CHIC2, XIRP1, CXCL8, RGPD1, EGR1, FAM110C, STAMBPL1, ZFP3, EPC1, NOS1AP, JMJD1C, MAFF, PHACTR3, LENG1, RFFL, CDKN2AIP, TM4SF1, TMEM88, ZNF655, ZFP36L1, CTNNAL1, ARL5B, GGN, RIPK4, ANXA10, EPHB6, MMP3, BCAN, AXL, FNIP1, CCK, DHRS9, ZNF425, BCDIN3D, CENPQ, ZFP37, PRR9, TBC1D3C, SLC2A2, SPI1, LOC107986982, MXD1, SYNJ1, VGF, NRARP, PNPLA8, MERTK, GPCPD1, CLK1, MIXL1, ZNF335, BTG1, PPP1R27, CD74, USP17L1, SRGAP3, SPTBN4, H4C8, H4C14, ZNF627, AHR, RNASE7, HOMER1, PI4K2A, ARL4A, TMEM140, H3C4, CTSG, CD4, NXF1, CKS2, CX3CR1, NOCT, DUSP6, KATNA1, TOPORS, ZNF385B, DUSP10, C11orf91, MIS12, H3C10, KLF2, NATD1, LPL, ZNF212, TMEM86B, RHOB, SH2D5, FAM13A, HELB, NFATC4, ZNF697, RIOK3, KRTAP2-3, ZNF784, AGXT, H2AC6, MAK, ADIRF, NRROS, C6orf141, ZNF394, MAFA, KIAA0513, CLCF1, AGBL3, LUC7L, ASF1B, DIXDC1, RDH5, CFAP119, ZNF132, ELL, SERTAD1, PLK2, ZNF497, RCSD1, HSPA6, KLF5, AGT, GJA9, LDLR, HS3ST1, KRTAP3-2, PYCARD, HBEGF, TXNIP, JUND, FOXA3, HIVEP2, SLC60A2, JUNB, LILRB3, ATOSA, LURAP1L, GCNA, PMAIP1, CHMP1B, PHOSPHO2, LNX1, SAT1, CNNM4, CGNL1, ARHGEF19, ZMYM5, TYROBP, ZNF556, CDC42EP2, COMMD3-BMI1, TRPV5, TES, GRB7, SEMA7A, SGK1, TRAFD1, MMRN2, BNIP5, INTS6L, ADAM11, GRM6, LSAMP, PIM3, MAGEB17, H1-0, PTPRR, DYNAP, SACK1G, FSCN2, PROX1, ZNF429, NABP1, ZNF281, IRS1, H2BC21, ITGB2, PLCXD2, ZNF771, NTN5, CIMIP2A, IL3RA, PELI1, ALOXE3, YPEL5, HLA-DRB1, ZNF165, HS3ST3A1, DNAJB5, ZXDB, UBC, IGFN1, BIK, BACH1, CPEB4, HTRA3, IER3, ANKRD10, SPP1, INSIG1, RIT1, ITM2C, IRX5, CCNT2, CLDND1, STX3, MMP12, IL24, NR4A2, MT1E, IRF8, KIF5A, FCER1G, SUSD6, CD53, ZNF433, SATB1, TRPV2, DKK1, UBALD1, FES, PHGDH, KRTAP4-12, TSSK6, NFIL3, OR3A2, SIGLEC12, H1-10, FSBP, ODAD1, LRATD1, SOX4, GYPE, ZNF442, CDRT4, CACHD1, USP53, FOSB, GPR146, ARRDC3, TRA2B, DUSP2, UGCG, PIM1, LOC107987464, ELANE, WEE1, ZUP1, ANPEP, SIRT1, C5AR1, CREBRF, LAPTM5, CLSTN2, CPEB2, SGMS2, HES6, ATP10D, HCLS1, CCNT1, DGCR6, PSG7, IFNE, DLL4, EEPD1, RAB30, COL9A2, SHISA4, PHLDA1, RSRC2, NR4A1, ZNF763, IL33R, GOLGA8H, TUBB6, ISYNA1, LOC728392, NAB2, NR4A3, PER1, ZNF100, TREM2, HPX, PLXND1, CEACAM18, ANKRD1, LIN37, WNK4, VASN, C21orf91, PELI2, BCL6, BARX1, PTPRH, C19orf73, GPR3, TSC22D1, RGS20, MICAL2, CAPRIN2, NR1D1, ZNF274, DBP, PLEK, TP73, ZNF562, DNAI1, NLRP1, FAM117A, RASGEF1B, ARID3B, PDE7B, CMYA5, ZNF280C, YPEL2, C3orf52, CCNG2, C11orf68, SOCS3, ZBTB17, SQSTM1, JCAD, EEF1A2, ITGA2B, SEMA4B, ADAMTSL4, SPRY2, MAP3K14, RELN, IDI1, KRTAP4-1, IL10RA, BAIAP3, NR3C2, ZFP36, L3MBTL3, MYLIP, ZNF649, RTL1, ENG, PADI3, RASL10A, YOD1, IL13RA2, ATP5MF-PTCD1, HMGCS1, RBM15, CD274, BNIP3, ADAMTS6, LOC100996598, LCAT, NCKAP5L, INKA2, SHC4, RYBP, STOML1, DUSP1, SLAMF8, EIF4EBP3, MT1X, RFPL4AL1, ARL14, USP17L2, ACTBL2, RNF122, ARHGAP29, ETV5, ZKSCAN8, CCDC85B, HBP1, SERPINI1, CCN1, DDIT3, CLEC11A, TRIM69, GTF2B, H3C14, ARRDC4, H2AC8, RGS4, PRKCB, ZNF674, RRAD, ZCCHC3, BMP2, CSF1R, RND1, FEM1C, SLC43A3, PABIR3, CDKN2B, CTH, C9orf72, MAB21L4, GDPD4, ZFAND5, FAM20C, ZBED6, ITPKC, DNAJC25-GNG10, CITED4, INHBA, IL33, NTSR1, GCSAM, TCP11L2, KBTBD2, WNK2, STK17A, ZC3H12C, SLC30A1, SNX16, PNRC1, CDKN2D, FOXA2, IER2, CSGALNACT2, SLFN5, CCDC71L, CDK2AP2, ARG2, COQ10B
Column: CMAR-10-6857-188364S1.xlsx-Table_S1-Other_Gene_ID
Caption: 677 down-regulated (Figure 6A, B). The detailed information of the DEGs is summarized in **Tables S1**

Genes (656): RGL1, KRT75, ZHX3, NPIPB11, STAT5B, PALM2AKAP2, DIPK1B, CNIH2, COG8, POFUT3, TGFBR3, GNAZ, GATA4, SEPTIN5, MFAP3L, TRIM65, ASPHD2, EFNA2, PALM3, LPIN3, BRD3, SMAD6, USP31, RIMS3, KIF21B, POLR3B, CDK5R2, AMPD2, FCHO1, FAM156A, MTNAP1, TMOD2, NFIC, MBOAT2, ST20-MTHFS, CSK, HOXC6, SNX21, L1CAM, ZNF671, ALS2CL, GLIS3, PRR12, TBC1D2B, ST6GALNAC6, AFAP1, KIAA1549, LHX4, ABHD6, NUDT18, CCL4L2, PLAT, ZFYVE28, PDE4A, DSE, ZNF512, IL17D, ICMT, CDR2L, B3GALNT1, SAC3D1, FLVCR2, POMGNT2, TMED8, PKDCC, ARHGEF9, HSPA1L, RAB7B, JADE2, KRT34, MAGI1, FOXD2, NCOA7, TSKU, B3GALT4, KRT6A, MCIDAS, STS, CHST3, CCDC51, LDAH, ZNF514, PDE4D, PCDHB13, AXIN2, ROCK2, NR2F6, DENND3, SLC22A5, GCOM1, KRT17, ATOH8, DENND1B, OTX1, GEMIN5, TRAF3, MEX3A, ZNF792, TTC9, SLC2A10, IRF2, KRT81, FAM86B2, EGFR, C9orf152, PAQR4, VRTN, SCARF1, CASTOR1, ZFP14, SLC35G1, TMEM165, DGKE, CTBP2, PET117, HEATR3, IL27RA, CMPK2, CD83, PIK3R2, SH3RF2, ANO1, SMAD1, RHOBTB2, FAM53B, IQCJ-SCHIP1, PPARA, DET1, PIP4K2B, SH2D4A, IKBKE, CCNY, KLHL22, GEMIN6, C2CD2, VANGL1, AKAP19, TBL1X, PGAP4, ASCL5, SLC37A1, ZBTB42, MYEOV, FAM234B, PDGFA, ZNF32, PRR5L, VAV2, TIGD4, CPT2, PDGFB, FDXACB1, WWP1, TFAP4, FASTKD3, PCYOX1, IGDCC4, FHAD1, PLAAT2, NPY4R, TRIM17, CXXC5, KLF12, FUT2, ACTG2, LRRK1, SLC19A1, TFF1, BGLAP, ARL5A, CARNMT1, CAMKK2, LRRN4, RFXAP, TMEM250, PIK3C2B, DNMT3B, TGM1, SH3TC2, HSDL1, EVA1C, ANGPTL7, MIDEAS, LYPD4, LIPH, PWWP2B, BMAL2, CBX4, UBE2G2, HES2, AKAP1, HOXC13, VIL1, TBX5, NACC2, CHCHD4, STX1B, ITGB8, KRT14, TET1, FHDC1, USP45, TSEN2, AGGF1, SLC46A1, SLC39A10, ZBED2, LAG3, RAB3D, GCNT4, CHRFAM7A, TMEM163, SH2B3, SOX12, NDST1, PDIK1L, SETD7, NYAP1, USP35, BCOR, FAM217B, ENPP4, ZNF479, NCK2, KDELR3, RAD17, ZFP69, PCDH1, HNF1B, MAT2A, DNAH17, RNF135, PUS7L, TTLL11, TRUB1, CCDC106, NINJ1, KBTBD6, PRDM15, ST6GAL1, GLI2, MAPK15, MAP3K8, S100PBP, FBXL19, TMEM37, TCFL5, CACNB1, ABR, KAT14, NFIB, FBXL18, B4GAT1, ZFP69B, FAM241B, NFE2L3, MAPRE3, SULT1A4, IL17RD, NSD1, ATXN1, CFAP126, NEB, DPYSL2, TBC1D14, TRIM47, TLCD4-RWDD3, TTLL12, SDC1, ZNF25, PLA2G4B, MTCL1, SRMS, ZNF692, ABLIM2, FOXO6, VSNL1, SLCO2A1, GPR132, APOL1, KRABD3, AFDN, LIMK1, AGAP3, ZFHX3, PDE5A, TCF4, LAMA3, ADCY9, TLDC2, PIP5K1C, GPRIN2, FRS3, C2orf72, ZNF362, GPR135, TBC1D24, ST3GAL2, RGS8, TTC39B, CKAP4, EEF2K, TPM1, BCL11A, ARHGAP42, CBX7, SYTL2, FBXO9, ITGB6, TDP1, SH3PXD2B, LPAR5, PTCD2, XKRX, PAQR7, MSMP, CDX2, ID1, BDKRB2, CLMB, HLCS, NHSL1, PTCH1, PARP8, CORO6, BMPR1A, LARP1, GRHL3, SLC7A2, UBTF, NOD1, BCL3, DGCR2, RILPL1, NUP214, ZNF30, EPN3, TBC1D30, FLRT1, PEAR1, CAMKK1, NCOA6, DPH5, POLR3H, LARGE1, CARMIL3, KIF3C, ATR, ANKIB1, CHDH, TECPR2, IRF5, NIN, TNRC18, ARHGAP31, CLCN4, SCAMP5, AJUBA, ENOX2, ALDH1A3, IGSF3, GLT8D1, TRIM7, RNF166, ATP6V1E2, PTGES3L-AARSD1, HR, PARD6A, MCAM, FAM86B1, RIN1, GAS2L1, PPP1R3D, KCTD18, ZNF775, PAXIP1, CILP2, ST3GAL5, AUTS2, FBXL16, CXCL1, PTPN4, GPR161, KCNE3, MYL9, PITPNM2, CHRNA10, LONRF1, SNAI3, GPR39, JAZF1, AMH, ASB13, PSKH1, GPR176, TMEM92, TRAF5, RHOU, FLNC, DTX4, GRK3, HSPA8, MVB12B, SYT2, PRKCA, SEMA4G, FBXL4, PLEKHA2, PTGES, BEND3, HDAC7, PCF11, TNS3, DNMT3A, SLC1A4, TRIM29, IGFL1, OVOL2, GAB2, BCR, RRP1B, DFFB, DENND2D, JDP2, NCOA2, PIK3CB, HPDL, EDAR, MFSD6, IFNAR2, TRABD2B, PLEKHH3, DUOXA1, BIVM, TSPAN2, DLG3, MLKL, B3GNT7, CEACAM5, MAP4, AMER1, GPR75, SNX33, IRF2BPL, ZBED3, CCL4L1, TRIB2, VANGL2, LRRC61, SLC35C1, FGF1, AK4, CCDC102A, TMEM164, DOC2B, RITA1, ZDHHC14, ARHGEF10L, DGKH, CDS1, TNS1, ANKRD13D, CARMIL1, MCF2L, GPR180, LRRC3, THAP4, PHTF1, PTPN9, TASOR, EPM2A, RIN2, DEXI, KIF13A, ABHD15, SDC3, ADORA1, ATP2B4, KBTBD7, CYP2R1, SLC24A1, ANKRD11, AGPAT3, NIBAN2, ANXA8, CCDC9B, DAGLA, SLC6A6, ZBTB47, SLC20A2, RNASEL, EEF2KMT, LRRC75B, C22orf23, FLNB, SIX5, SHROOM3, FLG2, MTMR4, DLX4, SLC2A1, SOS1, SMIM5, MAP1B, PTPN3, KRT13, PTPRE, ZNF618, LCK, ZFP64, LRRC20, L3HYPDH, ADGRB2, KRT6B, TRIO, CCDC88C, PANK1, GPX8, MARVELD1, SLC25A12, SHROOM2, SH3TC1, SLC6A9, UNC5CL, SPMIP4, FAM169A, EGFL8, POU2F3, PCGF2, SSTR1, RPUSD1, UCP3, RNF43, ATP6V0A2, ABCC1, SARDH, TNFRSF25, MCTP2, KRT16, ZNF221, GNA15, LSMEM2, PRR15L, DTNBP1, KANK2, IFFO1, SNX10, CCM2, GPR37L1, NOL4L, TBKBP1, GARNL3, NHERF2, OLR1, LRP8, TGIF2-RAB5IF, COL5A3, PTK2, KCTD15, LRRC8D, CASD1, HSPE1-MOB4, RFLNA, ORC5, SLC25A4, PHOSPHO2-KLHL23, CDC42BPA, TGIF2, ZNRF3, TMEM268, SAXO6, ECHDC3, HIVEP1, LDLRAP1, HCN2, GARIN1B, RALGPS1, WNT5B, PRR19, RREB1, N4BP1, MANSC1, PLEKHG1, ZNF318, KCNIP2, PPARGC1B, MAST3, PRUNE1, GDF5, LOC107987067, ZNF248, TNK2, ACSS1, ATP7B, AGAP5, CBX2, ANKRD13B, LCLAT1, DIPK1A, ATP11C, IHH, ACTN1, YEATS2, MNX1, PI3, NLRC5, SLAMF9, NBPF10, RAD51D, POU5F1, SYT15, ZMYM3, GPR157, TUBB1, PCDHB14, B3GNT3, WDR89, ENDOD1, NYNRIN, ANGPTL2, SLC6A19, RAI14, ALDH1B1, LRFN1, TRIP10, SYNC, DIRAS1, TSSK2, RGS3, PAGR1, RASSF3, PTGFRN, NXPE3, LYPD6, KAZN, PIK3AP1, ZFYVE9, C3orf18, UBL4A, HRNR, NBPF1, PROCA1, SKP2, POLR3G, RASD2, SLC45A3, EPDR1, FZD2, ITPKB, BDKRB1, FERMT1, NAPSA, SLC29A3, LBH, CALD1, DAB2IP
Column: CMAR-10-6857-188364S2.xlsx-Table_S2-Other_Gene_ID
Caption: of the control and treated cells using RNA-Seq. All samples showed high inter-consistency (Figure **S2**)

Paper: PMC6296682
